Paper: PMC12313525
Source: Rummagene, which extracts columns of genes from supplementary tables. Genes are given as human symbols even where the study used another organism, and not in the table's order.

Column: 41564_2025_2064_MOESM4_ESM.xlsx-Supplementary_Table_9-Unnamed_1
Genes (16): ACLY, ACSL1, AGXT2, AKT2, ALDOA, ELOVL5, ELOVL6, FASN, FBP1, G6PC1, GPAM, GPT, GPT2, PCK1, PKM, PRKACA
